Paper: PMC9074236
Gene lists read by software from the paper's tables and supplementary files (Rummagene). Names were converted to human gene symbols, whatever the organism studied; row order is not kept.

Column: 12951_2022_Article_1396.nxml--Target
Caption: PVA, MoS2/PVA, GO/PVA, and MoS2/GO/PVA hydrogels treated groups was extracted by RNA extraction kit (R4**1**)  Primers sequence used for real-time PCRGAPDHGFAPHB9Islet-1ChATTuj1IL-10IL-6TNF-α
Genes (5): GAPDH GFAP IL10 IL6 MNX1
